Paper: PMC11360791
Source: Rummagene, which extracts columns of genes from supplementary tables. Genes are given as human symbols even where the study used another organism, and not in the table's order.

Column: 12933_2024_2389_MOESM3_ESM.docx-4-Gene; 12933_2024_2389_MOESM3_ESM.docx-5-Gene
Genes (6): COBLL1, RSPO3, GCKR, DNAH10, ABO, TCF7L2
